Paper: PMC2787651
Source: Rummagene, which extracts columns of genes from supplementary tables. Genes are given as human symbols even where the study used another organism, and not in the table's order.

Column: v1.xml-Table_1-SOCS
Genes (8): SOCS1 CISH SOCS2 SOCS4 SOCS6 SOCS7 SOCS5 SOCS3
